Paper: PMC12049153
Source: Rummagene, which extracts columns of genes from supplementary tables. Genes are given as human symbols even where the study used another organism, and not in the table's order.

Column: JCMM-29-e70575-s002.xlsx-Top_50_genes_from_cNMF-Unnamed_1
Genes (50): CKS2, TUBA1C, TROAP, MAD2L1, AURKA, TUBB, NUCKS1, CDCA3, CKS1B, TOP2A, HMMR, NUSAP1, KPNA2, PTMA, CCNA2, CDC20, DEPDC1, CEP55, CDKN3, TPX2, RAN, ARL6IP1, H2AZ1, UBE2C, UBE2S, PRC1, DLGAP5, MKI67, PBK, CDK1, CCNB1, TUBA1B, PLK1, PTMS, NEK2, HMGB1, AURKB, NUF2, HMGB2, CCNB2, CENPA, TUBB4B, STMN1, PTTG1, CENPE, GTSE1, BIRC5, KIF2C, CENPF, HMGN2

Column: JCMM-29-e70575-s002.xlsx-Top_50_genes_from_cNMF-Unnamed_2
Genes (44): LCN2, MUC5B, CFB, MLPH, FOLR1, TMC5, CP, SLC44A4, LRRC26, CD74, TSPAN8, C9orf152, LYZ, KRT7, ZG16B, TIMP1, MIA, NHERF2, TF, C3, C2, DUSP23, BPIFB1, FCGBP, SLPI, WFDC2, AGR2, RARRES1, TCN1, TESC, CRACR2B, AZGP1, CLDN10, CST3, FAM3D, CXCL17, XBP1, PIGR, AQP5, SELENBP1, SLC34A2, SPDEF, CLU, SERPINA1

Column: JCMM-29-e70575-s002.xlsx-Top_50_genes_from_cNMF-Unnamed_3
Genes (50): KRT13, KRT16, KRT8, AQP3, RHOV, CALML3, DSG3, MAL2, S100A11, S100A16, RAC1, SERPINB5, DBI, TSPO, TXN, GSTP1, GIPC1, CRABP2, KRT6A, HSPB1, KRT19, SFN, PERP, SPINK5, LY6D, RHCG, TACSTD2, CTSD, MALL, GPR15LG, PRDX1, CSTB, CLIC3, SERPINB1, ACTG1, S100A14, CLDN7, NHERF1, LYPD3, CALML5, JUP, CSTA, CD24, KRT6B, CLDN4, GBP6, TMEM40, ALDH3B2, C19orf33, ANXA1

Column: JCMM-29-e70575-s002.xlsx-Top_50_genes_from_cNMF-Unnamed_4
Genes (49): PLAU, CD44, CD151, TNC, LAMB3, PDPN, MT2A, GLIPR1, TMSB10, PKM, ITGA6, CAV1, FLNA, PDLIM7, IGFBP7, FXYD5, COL17A1, S100A10, INHBA, POPDC3, SERPINE1, TNFRSF12A, TAGLN2, ACTG1, TGFBI, ENO1, ANXA2, LAMC2, VIM, KRT14, S100A2, KRT17, TMEM158, PPP2R2C, S100A6, CAVIN3, FEZ1, ACTN1, CAVIN1, ITGA3, LDHA, RRAD, TPM4, ACTB, TPM1, TUBB6, LGALS1, SH3BGRL3, EMP3

Column: JCMM-29-e70575-s002.xlsx-Top_50_genes_from_cNMF-Unnamed_5
Genes (50): CIMIP1, LRRC71, PIERCE1, CCL15, DRC2, ARMC3, MORN5, SNTN, CFAP95, TTC16, CFAP57, LRRC36, RSPH1, CIBAR2, ODAD2, FOS, CD74, IER2, TUBA4B, EGR1, ADH6, IL5RA, SPMIP6, C6orf118, RSPH10B2, VWA3A, ZFP36L1, RSPH4A, ANKRD45, KIAA2012, LRRC10B, DRC1, PPP1R42, CIMAP3, JUN, LRRC74B, TSC22D1, FAM216B, NFIB, CFAP90, CFAP276, CFAP210, DYNLRB2, CCDC78, CAPS, C11orf97, WDR38, TTLL9, C22orf15, CIMIP5

Column: JCMM-29-e70575-s002.xlsx-Top_50_genes_from_cNMF-Unnamed_6
Genes (50): WFDC1, MYLK, ADGRF5, COX4I2, SPARCL1, PARM1, NR2F2, ADIRF, HIGD1B, JAG1, GJC1, MFGE8, PPP1R14A, FOXS1, PTK2, ARHGDIB, TINAGL1, NOTCH3, EGFLAM, CRIP1, EPS8, COL18A1, COL4A2, MYL9, ESAM, CALD1, MEF2C, ITGA7, ENPEP, GUCY1B1, GJA4, ITGA1, EGFL6, ACTA2, C1QTNF1, PTP4A3, MCAM, CCDC102B, ANGPT2, ADAP2, CRIP2, RGS5, IGFBP7, COL4A1, LGI4, CDH6, TRPC6, COXFA4L2, TBX2, FRZB

Column: JCMM-29-e70575-s002.xlsx-Top_50_genes_from_cNMF-Unnamed_7
Genes (50): CEBPD, LEPR, SVEP1, FGF7, ABCA8, TNXB, CYBRD1, NFIB, NFIA, CFD, ARL6IP5, CCDC80, ANK2, MGST1, GPNMB, SFRP1, CFH, AKR1C1, SERPING1, FBLN1, ABCA6, ANXA1, LTBP4, ITM2B, MGP, IGFBP6, LRRN4CL, DCN, AKAP12, GSN, PLA2G2A, C1R, ABI3BP, LRP1, ADD3, PCOLCE2, RARRES1, ZFP36L2, EFEMP1, AOX1, CLU, C3, SERPINF1, C1S, PLAC9, CST3, PRELP, PTGIS, SRPX, MFAP4

Column: JCMM-29-e70575-s002.xlsx-Top_50_genes_from_cNMF-Unnamed_8
Genes (50): COL5A2, CDH11, COL6A1, CD99, COL5A1, RRBP1, EMILIN1, P3H1, POSTN, KDELR3, FN1, LGALS1, MARCKS, CREB3L1, PPIB, SPARC, PLPP4, CTHRC1, PPIC, TMSB10, COL12A1, FKBP10, PYCR1, PTK7, COL6A2, COL6A3, MMP14, KDELR2, SDC1, ADAMTS2, ZNF469, SERPINH1, COL10A1, RCN3, COL11A1, MXRA5, OSTC, CHPF, MAGED1, COL1A2, MFAP2, COL1A1, THBS2, CKAP4, HTRA1, CERCAM, VCAN, SULF2, COL3A1, ADAM12

Column: JCMM-29-e70575-s002.xlsx-Top_50_genes_from_cNMF-Unnamed_9
Genes (42): LYZ, HCLS1, ITGB2, PLEK, FCGR2A, FYB1, MPEG1, STXBP2, CD86, MS4A7, MS4A6A, SRGN, BCL2A1, UCP2, CORO1A, MNDA, FCER1G, C5AR1, C1QA, PTPRC, C1orf162, SERPINA1, CD53, LAPTM5, CD74, HCST, IGSF6, CLEC7A, ALOX5, CD14, SYK, LILRB4, SPI1, VAMP8, LST1, AIF1, CYBB, LCP1, CD37, TYROBP, IFI30, S100A9

Column: JCMM-29-e70575-s002.xlsx-Top_50_genes_from_cNMF-Unnamed_10
Genes (50): DEPDC1, UBE2C, PRC1, KIF23, RRM2, NCAPG, KIF11, CDCA8, GTSE1, AURKA, CDK1, ASPM, CDCA2, CCNB1, CDC20, CENPF, H2AZ1, TPX2, PBK, CCNA2, RACGAP1, CKS1B, HMMR, MAD2L1, BIRC5, DLGAP5, AURKB, PIMREG, KIF20A, HMGB2, CDCA3, KPNA2, CENPA, NUF2, CKAP2L, CDKN3, PTTG1, PLK1, CCNB2, TOP2A, KNL1, SMC4, CENPE, SPC25, NUSAP1, CEP55, ANLN, UBE2T, STMN1, MKI67

Column: JCMM-29-e70575-s002.xlsx-Top_50_genes_from_cNMF-Unnamed_11
Genes (50): RPS27, SGCA, APOC1, RPL21, RPL32, FGFR4, RPS6, CADM2, PPP1R14B, RPL12, RPL8, EEF1A1, RPL26, RACK1, RPL24, CD82, RPL10, RPL19, RPS5, RPL34, RPS18, RPL29, BTG2, TUBB2B, MYF6, RPL6, RPS8, RPS3A, RPS2, RPS27A, PITX3, RPL9, RPS14, CHRDL2, APOE, RPS3, BTG1, JSRP1, RPL3, RPL7A, RPL5, RPL10A, MYF5, PAX7, RPL7, CHRNA1, RPL18, DES, RAPSN, RPS4X

Column: JCMM-29-e70575-s002.xlsx-Top_50_genes_from_cNMF-Unnamed_12
Genes (50): EMP1, WNT5A, NFKBIA, LUM, ADM, NINJ1, CEBPB, PTGS1, CRABP1, BPGM, CLMP, EVA1A, SOD2, SLC16A3, CCL2, IL11, TNFRSF11B, IER3, TNFAIP6, MME, CD82, TSC22D1, NDRG1, TFAP2C, S100A6, SAT1, STEAP1, LY6E, CXCL1, AKR1B1, PTGES, PID1, ANXA5, ANPEP, APBA2, CACNA2D3, RND3, SERINC2, CHIC2, PDLIM4, MASP1, WIPI1, PDPN, TWIST2, IL24, TBX3, SGCB, DCN, MMP1, FTH1

Column: JCMM-29-e70575-s002.xlsx-Top_50_genes_from_cNMF-Unnamed_13
Genes (48): LAMP5, PACSIN1, CYB561A3, UGCG, TPM2, LRRC26, BCL11A, JCHAIN, MZB1, CXCR3, SPIB, GAS6, PTCRA, CCDC50, TCL1A, SMPD3, SPCS1, TSPAN13, PLD4, BLNK, CLIC3, TCF4, IRF7, C12orf75, SEL1L3, ZFAT, STMN1, IRF4, IL3RA, SERPINF1, GZMB, SLC15A4, LILRA4, SCT, HERPUD1, TRAF4, APP, PPP1R14B, CLEC4C, MYBL2, SEC61B, ALOX5AP, ITM2C, LDLRAD4, MAP1A, DERL3, PLAC8, IRF8

Column: JCMM-29-e70575-s002.xlsx-Top_50_genes_from_cNMF-Unnamed_14
Genes (45): ACTB, TVP23A, TXN, ID2, LIMCH1, DUSP5, CCL19, TBC1D4, LSP1, IDO1, ACTG1, EEF1A1, BCL2L14, CST7, CSF2RA, FLT3, LAMP3, CLIC2, CCR7, AOC1, FSCN1, RHOF, LAD1, HMSD, GPR157, ANXA6, DUSP4, DAPP1, PPA1, SYNGR2, KIF2A, GRSF1, NUB1, SINHCAF, EBI3, RAMP1, BASP1, NET1, BIRC3, CD200, ALDH2, CD74, MARCKSL1, SLCO5A1, CD83

Column: JCMM-29-e70575-s002.xlsx-Top_50_genes_from_cNMF-Unnamed_15
Genes (48): SERPING1, FCGR3A, APOE, GM2A, FUCA1, GRN, FTL, CAPG, C1QC, ITM2B, MFSD1, PSAP, SDC3, PLA2G7, SLCO2B1, CTSB, TMEM176B, ACP5, PLD3, A2M, CREG1, LGALS3BP, MS4A4A, CTSA, PRDX1, CD63, CD68, GPNMB, CTSC, C1QB, ACP2, CTSZ, FCGRT, SCPEP1, APOC1, C2, DNASE2, NPC2, CTSD, LIPA, C1QA, CD81, MS4A6A, TREM2, LGMN, LGALS3, TMEM176A, TCN2

Column: JCMM-29-e70575-s002.xlsx-Top_50_genes_from_cNMF-Unnamed_16
Genes (49): SERPINA1, FCN1, CD44, VCAN, SOD2, PLIN2, NLRP3, SRGN, HBEGF, COXFA4L3, S100A9, IL1B, NFKBIA, IL1RN, S100A10, NAMPT, PNRC1, BCL2A1, PTGS2, FTH1, EHD1, UPP1, CXCL2, CD300E, PPIF, CEBPB, BTG1, TPT1, H3-3A, TIMP1, TREM1, AQP9, PLAUR, PID1, GAPDH, EIF1, IER3, ATP13A3, VEGFA, SLC2A3, MCEMP1, SLC25A37, G0S2, EREG, NINJ1, CCL20, CXCL8, ETS2, CCL3

Column: JCMM-29-e70575-s002.xlsx-Top_50_genes_from_cNMF-Unnamed_17
Genes (50): TPSD1, SPACA9, CTSW, TPSAB1, CTSG, PLAT, SVOPL, SLC18A2, TTLL7, RGS13, ITM2A, TPSB2, LAX1, HPGDS, GATA2, LAT, GCSAML, PTGS1, NTRK1, BACE2, RHEX, EMID1, MAOB, STXBP6, DLC1, SMYD3, GRAP2, RAB27B, LEO1, RAC2, SIGLEC6, MS4A2, MLPH, CLU, VWA5A, NSMCE1, LTC4S, GFRA3, HDC, KIT, PROM1, IL33R, CALB2, HPGD, CPA3, TESPA1, ITGA2B, CD69, CNRIP1, SLC45A3

Column: JCMM-29-e70575-s002.xlsx-Top_50_genes_from_cNMF-Unnamed_18
Genes (50): CTSB, FBP1, ATP5MC3, FN1, TSPO, PRDX1, NPC2, SPP1, SH3BGRL3, VIM, CHCHD10, CHI3L1, ITGB2, CD63, COL22A1, LIPA, GPNMB, BCAP31, CYP27A1, PKM, SPOCD1, TM4SF19, APOE, TREM2, MGST3, MATK, ALDOA, MFSD12, RGS20, LPL, FABP5, RGCC, CAPG, MMP9, APOC1, S100A11, NR1H3, CTSD, GAPDH, HM13, PGAM1, MMP7, CSTB, COX5B, TOMM40, ATP6V0B, SDC2, CHIT1, CD68, ANXA2

Column: JCMM-29-e70575-s002.xlsx-Top_50_genes_from_cNMF-Unnamed_19
Genes (36): TNF, SPI1, DNAAF1, TMSB4X, HRH1, G0S2, RBMS2, LAD1, CCL20, ACTB, IL1A, UPB1, IFIT1, PTGS2, IL1B, YWHAH, PKM, TNIP3, AIF1, CCL3, S100A11, CIP2A, CD40, COXFA4L3, TMSB10, HSD17B1, LIF, ITGB2, ARFGEF3, GGT5, GCC1, IL23A, MYOM2, PRRG4, MYO7B, GAPDH

Column: JCMM-29-e70575-s002.xlsx-Top_50_genes_from_cNMF-Unnamed_20
Genes (40): RPS23, LY86, MARCKS, TNFRSF13B, RPS8, BASP1, FCRLA, TLR10, TCF4, ARHGAP24, CD79A, TNFRSF13C, SWAP70, SPIB, CTSH, RPS18, BTK, CD40, RPL39, MARCHF1, CD24, CD22, CD74, SMIM14, HVCN1, BCL11A, RALGPS2, VPREB3, BLK, MS4A1, CD19, BLNK, BANK1, ADAM28, CD37, SCIMP, IRF8, MEF2C, PKIG, CD79B

Column: JCMM-29-e70575-s002.xlsx-Top_50_genes_from_cNMF-Unnamed_21
Genes (49): TXK, CLIC3, FCGR3A, RPS27, FGFBP2, RPL10, RPS24, RPS28, HCST, RPS15A, KLRF1, RPL41, TYROBP, RPL28, RPL27, RPS3, RPS29, RPL26, HOPX, RPL30, RPS12, CST7, ANXA1, GZMM, CMC1, CCL5, RPL35A, RPL31, CTSW, RPL21, SPON2, MATK, RPL14, RPS14, NKG7, RPS7, RPL27A, RPS3A, GNLY, RPLP2, RPS27A, KLRD1, KLRB1, RPL3, RPL13, RPL23A, PRF1, RPL13A, FCER1G

Column: JCMM-29-e70575-s002.xlsx-Top_50_genes_from_cNMF-Unnamed_22
Genes (48): CCL5, STOM, CTSW, ANXA1, LAG3, EVL, GZMH, CST7, EOMES, ZNF683, ALOX5AP, GZMK, PRF1, CRTAM, IFNG, GZMM, CMC1, CD99, GZMB, CLEC2B, CCL4, IFITM1, MATK, ITGB7, GIMAP7, NKG7, KLRD1, CD96, CD8B, CD3D, SH3BGRL3, ADGRE5, ZFP36L2, CTSD, SAMD3, THEMIS, CD8A, APOBEC3G, TRAT1, HCST, GZMA, ITGA1, CD63, PLAAT4, ID2, PPP2R5C, ITM2C, ZFP36

Column: JCMM-29-e70575-s002.xlsx-Top_50_genes_from_cNMF-Unnamed_23
Genes (50): TROAP, AURKB, NUSAP1, CENPW, NUF2, PLK1, MAD2L1, CKS1B, CCNB2, TUBB, H2AZ1, MKI67, SMC4, CENPF, KIFC1, TYMS, H4C3, PKMYT1, TPX2, UBE2T, TUBA1B, CDK1, STMN1, GTSE1, HMGB2, CCNA2, PCLAF, ASF1B, CDCA8, HMGN2, KIF23, ASPM, RRM2, CENPA, UBE2C, TOP2A, MXD3, DLGAP5, CDCA5, SPC25, BIRC5, ZWINT, HMMR, HMGB1, CDCA3, KIF2C, TK1, CDKN3, CCNB1, CDC20

Column: JCMM-29-e70575-s002.xlsx-Top_50_genes_from_cNMF-Unnamed_24
Genes (45): MAGEH1, CTSC, PIM2, CD28, F5, IL32, IL1R2, LAYN, SH2D2A, TNFRSF25, TIGIT, ENO1, GADD45A, PKM, SPOCK2, MYL6, BATF, TBC1D4, NCOR2, TNFRSF9, DNPH1, S100A4, TNFRSF4, LTB, CD4, IL2RG, IL1R1, IL2RA, CD177, CORO1B, LAIR2, TNFRSF1B, CARD16, CD27, B2M, ICOS, TNFRSF18, GBP2, TYMP, FOXP3, LAPTM4B, ARID5B, CTLA4, CUL9, PBXIP1

Column: JCMM-29-e70575-s002.xlsx-Top_50_genes_from_cNMF-Unnamed_25
Genes (33): HERPUD1, SSR4, SMPDL3B, GAS6, JSRP1, PRDX4, MZB1, IL5RA, FKBP2, XBP1, ZNF215, DERL3, FCRL5, HSP90B1, JCHAIN, SEC11C, CD79A, SPAG4, TXNDC5, POU2AF1, DNAAF1, SDC1, FKBP11, TSPAN12, MIXL1, RAB3B, CIBAR2, DPEP1, PDLIM3, TNFRSF17, LCA5, CNR1, TMEM45A

Column: JCMM-29-e70575-s002.xlsx-Top_50_genes_from_cNMF-B_Top_Malignant_Epithelial_Program_Genes_in_HNSC_PMID_29198524
Genes (50): FEN1, MAD2L1, TUBA1B, STMN1, BIRC5, TPX2, MELK, CENPU, RRM2, CCNA2, NUSAP1, CCNB2, DTYMK, PCNA, KPNA2, TMEM106C, RNASEH2A, TUBB, RFC4, TK1, PCLAF, CENPW, CKS2, KIF22, CENPM, PTTG1, H2AZ1, NUDT1, UBE2C, CCNB1, PBK, TRIP13, SPAG5, RRM1, MCM7, ASF1B, VRK1, CDKN3, UBE2T, AURKB, HMGB2, DNAJC9, GMNN, TOP2A, ZWINT, CKS1B, PRC1, TYMS, ANLN, CDC20

Column: JCMM-29-e70575-s002.xlsx-Top_50_genes_from_cNMF-Unnamed_28
Genes (50): ACKR3, TNC, LGALS1, SERPINE1, VIM, TNFRSF6B, ITGA5, FHL2, CAVIN3, DHRS7, PDLIM7, CDH13, CAV1, DKK3, ACTN1, TGFBI, COL5A2, LAMA3, ITGB6, IGFBP7, P4HA2, PDPN, SEMA3C, EXT2, SLC39A14, COL4A2, LAMB3, PSMD2, MMP10, TPM1, PTHLH, COL1A1, MMP2, ITGB1, C1S, SLC7A8, CD63, LTBP1, EMP3, COL17A1, LAMC2, INHBA, ANXA5, THBS1, PLAU, MMP1, SLC31A2, HERPUD1, TIMP3, PRSS23

Column: JCMM-29-e70575-s002.xlsx-Top_50_genes_from_cNMF-Unnamed_29
Genes (50): KRT16, PRSS8, S100P, DSC2, EMP1, CLDN4, SDCBP2, KLK11, S100A8, PPL, SPRR1B, IDS, KLK10, SBSN, GRB7, CLIC3, PDZK1IP1, SPRR1A, ELF3, TMBIM1, WBP2, LYPD3, GRHL3, S100A7, SPINT1, CYB5R1, SDR16C5, CDKN1A, TMEM79, S100A9, CLDN7, PLAUR, TACSTD2, KLK7, CLDN1, APOBEC3A, GPRC5A, MXD1, NECTIN4, SULT2B1, KRT6B, IL1RN, RHCG, NCCRP1, SLPI, ZNF750, PIM1, GRHL1, CRB3, DUOXA1

Column: JCMM-29-e70575-s002.xlsx-Top_50_genes_from_cNMF-Unnamed_30
Genes (49): MRPL12, PSMD6, S100A2, S100A14, THBD, C1QBP, TXN2, HSD17B10, DSG3, KRT6A, PDHB, NDUFS7, KRT6C, MRPL14, LGALS7B, ANXA8L1, SNU13, SFN, NOP16, ATP5MC1, KRT6B, LAD1, FASTKD4, FGFBP1, FABP5, EIF4EBP1, MAL2, AHCY, RAB38, PSMD13, JUP, KRT16, DDX39A, TMBIM1, GJB5, LY6D, ZNF750, KRT14, AKR1B10, TRIM29, EXOSC4, MRPL21, TYMP, DSC2, SCO2, APRT, GBP2, IMP4, LYPD3

Column: JCMM-29-e70575-s002.xlsx-Top_50_genes_from_cNMF-Unnamed_31
Genes (50): FOS, SOCS3, JUNB, DNAJB1, NXF1, HCAR2, FOSL1, NFKBIZ, TSC22D1, HBEGF, DNAJA1, MYC, NFKBIA, CCN1, PMAIP1, ID2, JUN, EGR1, DUSP2, TNFAIP3, ZFP36, PLK2, IRF1, BHLHE40, SERTAD1, SLC38A2, SOD2, KLF6, ZC3H12A, NR4A1, DUSP1, MAFF, BTG2, KLF10, TOB1, CXCL8, SGK1, DUSP6, IER3, ERRFI1, NCOA7, CDKN1A, CCNL1, ATF3, IER2, EFNA1, GADD45B, RND3, PPP1R15A, FOSB

Column: JCMM-29-e70575-s002.xlsx-Top_50_genes_from_cNMF-Unnamed_32
Genes (50): ALDOA, PDK1, BNIP3L, ARLN, PGF, GPI, KDM3A, LPIN3, PLAU, PTHLH, PGK1, H1-0, HILPDA, GPNMB, HK2, SPRR1B, DAAM1, IGFBP3, SERPINE1, ANGPTL4, ADM, CXADR, EGLN3, BNIP3, IFNGR1, BIK, PGAM1, PLIN2, LDHA, BCL6, ERO1A, DARS1, NECTIN4, ENO2, NDRG1, CIB1, GJB6, DHRS3, P4HA1, NUPR1, CA9, SEMA4B, DDIT4, NOL3, WSB1, COXFA4L2, SLC2A1, FAM162A, PFKFB3, IGFBP2

Column: JCMM-29-e70575-s002.xlsx-Top_50_genes_from_cNMF-C_Top_Malignant_Epithelial_Program_Genes_from_iCMS_PMID_37192003
Genes (49): LGALS1, KRT14, CALD1, TGFBI, TPM2, IGFBP6, LGALS3BP, CTSC, HLA-DRB1, PTHLH, TNFSF10, KRT6B, GBP1, FXYD5, IFI27, PSMB9, SERPINH1, HLA-DRA, IGFBP5, B2M, FKBP4, ATP1B3, SPARC, TXNDC17, IFI6, MMP1, RBP1, FN1, TUBA1A, HLA-A, HLA-C, CAV1, AREG, SELENOP, ITGA6, INHBA, SERPINE1, TIMP3, HLA-DPA1, MMP10, TNC, CXCL14, CTSV, CXCL11, TAGLN, TAP1, VIM, ACTN1, ISG15

Column: JCMM-29-e70575-s002.xlsx-Top_50_genes_from_cNMF-Unnamed_35
Genes (49): CLDN4, HMGN3, TSC22D1, IL1R2, KRT15, COL6A2, IL32, CEBPB, VCAM1, CD74, CD9, TCIM, PTMA, CALML3, SPINK5, LY6D, CCL20, ATP5ME, CTSH, KREMEN2, CLDN3, ICAM1, CDC42EP4, DUSP1, SELENOM, LTF, CLDN10, SOD2, NINJ1, SERPINF1, CYP24A1, IER2, PTGES, FDCSP, HCAR3, CHCHD6, TUSC3, NFKBIA, FKBP1A, FBLN1, TPI1, CLU, ADIRF, PTN, MT-ND3, ALDH2, TINAGL1, NPPC, SNCG

Column: JCMM-29-e70575-s002.xlsx-Top_50_genes_from_cNMF-Unnamed_36
Genes (49): MGST1, ID4, RPS29, KRT13, GPRC5A, CSTA, HPCAL1, ELF3, DHRS9, EMP1, FTL, VDAC2, PIM1, NTS, KRT24, OAS1, MXD1, HK2, NECTIN4, CEACAM6, GSTA1, AKR1C2, FAM3D, KRT19, ANKRD36C, CEACAM5, LCN2, FLG, KRT7, RPL37, ERO1A, GPX2, LIPH, CXCL17, ANXA1, AKR1C3, RHCG, SPRR3, SPRR2A, SPRR2D, FUT3, ECM1, SPRR1B, BLVRB, MUC4, SLC6A8, MAP3K8, EGLN3, TMPRSS11E

Column: JCMM-29-e70575-s002.xlsx-Top_50_genes_from_cNMF-D_Top_Malignant_Epithelial_Program_Genes_from_Pan-cancer_single_cell_RNA-seq_PMCD_33128048
Genes (99): S100A7, MXD1, DUOXA1, CYB5R1, KRT6C, TMPRSS11E, SPRR2D, IRF6, IDS, PDZK1IP1, NECTIN4, KLK10, RHCG, TMPRSS4, LCN2, PRSS8, GIPC1, HOPX, EHF, H1-2, DMKN, DSC2, KRT16, DSG3, H2AC6, SDCBP2, PKP1, S100A9, TMBIM1, KLF3, PIK3IP1, TRIP10, GRHL3, RAB11FIP1, CAST, CRB3, TMEM79, EMP1, CDKN1A, TACSTD2, CLIP1, NCCRP1, A2ML1, GRB7, LY6D, S100P, CD55, WBP2, BNIPL, IL1RN, KLK11, KLK7, CSTB, ZNF750, CLDN7, KLK6, SBSN, CSTA, AKTIP, ELF3, QSOX1, KRT6B, LYPD3, RAB25, PPP1R15A, SPRR1B, SDR16C5, ERO1A, OVOL1, SPRR1A, TRIM16, CD24, HSPB8, NDRG2, CLDN1, MAFF, ECM1, CLIC3, H1-0, CEACAM6, PLAUR, PPL, CLDN4, GRHL1, JUP, TOM1, S100A8, SPINT1, DHRS3, PIM1, ALDH3B2, MBOAT2, LGALS3, GPRC5A, AQP3, YPEL5, APOBEC3A, SLPI, SULT2B1

Column: JCMM-29-e70575-s002.xlsx-Top_50_genes_from_cNMF-Unnamed_39
Genes (99): S100A14, UQCRFS1, RHOV, FGFBP1, EIF3K, PPIF, PSMD8, ECSIT, SSBP1, DSG3, MRPL20, EIF3I, MRPL14, SERPINB1, TXN2, ANXA8L1, GPS1, EXOSC4, HSD17B10, PSMD13, FASTKD4, NDUFS8, JUP, TYMP, DDX39A, KRT6A, KRT14, FABP5, PRMT5, LGALS7, DSP, GBP2, APRT, GJB3, MRPL21, SRD5A1, BUD23, ZNF750, MAL2, SCO2, ATP5MC1, LAD1, SNRNP40, HMOX2, EIF6, IMP4, EMC6, FIS1, RAB38, MRPL12, MT1X, KRT6B, CCT7, PHLDA2, MRPL24, KRT6C, UQCRC2, PKP3, COA4, NME1, TMEM79, TMBIM1, RPL26L1, THBD, POLDIP2, MRPS12, PA2G4, VPS25, ALG3, NAA20, NOP16, KRT16, NDUFS7, ECE2, S100A2, AKR1B10, ADRM1, VSNL1, DSC2, PDHB, C1QBP, NME2, SNU13, AHCY, EIF4EBP1, LYPD3, TUBA1C, LY6D, UBE2L6, TRIM29, MRPL23, SFN, CKMT1A, WDR74, GJB5, S100A16, DCXR, PSMD6, LGALS7B

Column: JCMM-29-e70575-s002.xlsx-Top_50_genes_from_cNMF-Unnamed_40
Genes (99): IER3, TNFAIP3, H2BC12, DNAJA1, PMAIP1, DUSP6, ATF3, KLF10, BRD2, TUBB2A, FOSB, IRF1, PPP1R15A, IRF6, NXF1, UBC, ADRB2, DNAJB14, LAMB3, ID2, NFKBIZ, MAP1LC3B, ERRFI1, RASD1, NR4A1, LDLR, MCL1, IER2, EIF1, JUN, SLC3A2, ZFP36, RND3, SLC38A2, C1R, FOSL1, TSC22D3, CLK1, SOCS3, SGK1, DDX3X, SOD2, SERTAD1, DNAJB1, BTG2, CD74, TNF, DUSP2, TACSTD2, EGR1, ZFAND5, KLF6, ZNF622, PER2, HLA-DRA, HCAR2, TGIF1, TSC22D1, ETS2, MYC, MAFF, KLHL21, JUNB, EFNA1, CXCL8, ID1, FOS, SLC20A1, ELF3, OVOL1, CDKN1A, PLK3, TFRC, ADM, HERPUD1, HBEGF, TOB1, OSR2, NFKBIA, LMNA, MXD1, SAA1, NCOA7, DUSP1, KLF4, BHLHE40, GADD45B, CCNL1, PLK2, HLA-DRB1, EIF4A3, CCN1, CXCL2, ZC3H12A, EGR2, TRIB1, BTG1, PHLDA2, GPNMB

Column: JCMM-29-e70575-s002.xlsx-Top_50_genes_from_cNMF-Unnamed_41
Genes (99): CA9, CIB1, H1-0, BNIP3L, HAS3, P4HA1, BNIP3, BCL6, GPNMB, PGAM1, P4HA2, HLA-E, ENO1, DDIT3, DAAM1, LAMP2, IFNGR1, EGLN3, BIK, NUPR1, WSB1, ITGA5, KLHL24, BHLHE40, ACP5, PFKFB3, PGK1, KDM3A, YBX3, POLR1D, LTBP1, PLAU, HBP1, TPI1, PERP, ANGPTL4, AP1G2, HILPDA, FRMD6, GLTP, PTHLH, ANXA1, CLDND1, SAT1, DARS1, IGFBP2, ARLN, SPRR1B, PNRC1, SLC2A1, SERPINE1, IGFBP3, SEMA4B, PLS3, GJB6, DDIT4, LPIN3, UPK3BL1, NOL3, TSC22D2, SERINC1, BTG1, PLOD2, GPI, DSG2, LTAP1, PFKP, ALDOA, COXFA4L2, FAM162A, NECTIN4, HK2, GAPDH, ENO2, CTNND1, DHRS3, GRHL1, PLAUR, H1-2, PLIN2, ADM, NDRG1, ZFP36L1, CLK3, SMS, PDK1, TMEM59, AK4, PGF, RBPJ, KDM5B, MALL, AHNAK2, ERO1A, BCL10, LDHA, PIK3IP1, CXADR, NPC2

Column: JCMM-29-e70575-s004.xlsx-Interactions_CellChat-Unnamed_2
Genes (10): ADGRE5, CD96, IFNG, CD8A, GZMA, CD6, TGFB1, CD99, TIGIT, ITGB2

Column: JCMM-29-e70575-s004.xlsx-Interactions_CellChat-Unnamed_3
Genes (8): CD55, CEACAM5, ICAM1, PARD3, NECTIN2, ALCAM, NECTIN1, CD99

Column: JCMM-29-e70575-s004.xlsx-Interactions_CellChat-Unnamed_8
Genes (6): ITGB2, CD6, ADGRE5, CD99, CD96, TIGIT
